Paper: PMC11000826
Gene lists read by software from the paper's tables and supplementary files (Rummagene). Names were converted to human gene symbols, whatever the organism studied; row order is not kept.

Column: NIHMS1955164-supplement-Supplementary_Material.xls-Table_4-_Lookup_of_variants-Unnamed_2
Genes (11): ATM, CPA6, PRPF31, SLC22A1, SLC22A2, SLC22A3, SLC22A4, SLC29A4, SLC2A2, SLC47A1, SLC47A2
